Gene lists read by software from the paper's tables and supplementary files (Rummagene). Names were converted to human gene symbols, whatever the organism studied; row order is not kept.

Genes (1951): TRIM44, SMC4, CCNJL, ECI2, COL15A1, PHF14, CSTF2, SDF2L1, EML1, KHDC1, CPQ, MAGI2, CXCR4, SIRPA, GHDC, IDUA, PPP1CA, TCF3, ASXL2, RSBN1, TBX2, TIMELESS, PITPNM1, CEBPB, PHF20L1, CAVIN1, MOXD1, RPS4Y1, FAM156B, PDZD2, GPATCH4, FANCG, DCAF11, CNTFR, NANS, DTX3, GPC2, AKIRIN1, NFIX, SH3BGRL, PEG10, CSRNP2, NPM3, RPL6, SERINC2, TMEM106A, PKIB, GSTM1, SEC22C, AARS1, PLAC9, DXO, THAP2, EBNA1BP2, MCM4, PLEKHM2, BCAN, HNRNPA1, MTMR11, LMBRD1, RELL1, LAMP5, ADAM19, H4C3, TGFA, GRIA2, AIG1, CRYAB, ABHD17C, PLPP3, E2F7, ATL1, INIP, SRBD1, PCYOX1, LYPLA1, MND1, ALG13, BHLHE40, ADGRL1, SACK1D, H4C8, AMOT, TMEM259, TTYH2, GABRB1, PCGF6, DUSP5, AGL, NADK2, PLAT, SRP14, SLC38A1, UBIAD1, CDH15, FIGNL1, UAP1L1, PSMC3IP, POLR1E, COL6A2, L3HYPDH, DPP7, MTFR1, MGARP, FASN, WDR55, USP48, SLC35A1, CDKN3, ANKRA2, PARP3, SMARCD3, FHL1, COL6A1, AHCYL2, PRPF8, H2BC5, MYH9, NES, RGS11, WNT7A, NANOS3, MCM7, FAM107A, RANBP3, FGFBP3, ALDH1L1, BDNF, TMED10, PRRX1, MPC1, NOL8, OSTC, C12orf76, LPGAT1, MSRB1, PNPT1, ITPA, LRRC20, CCZ1B, UBE2E2, YPEL5, SLC12A2, CTPS2, C1QL4, ARPC1B, MACROH2A1, STX3, DPH5, NMRAL1, ENAH, PUS3, BSN, NCLN, HRK, ZNF148, ZNF395, VSTM2B, COBL, OPCML, ADAM23, ASCC3, NDC80, ASMTL, BNIP2, GNG2, BCAP29, GRB10, KLHL5, METTL15, RAPGEF5, CSPG5, G6PD, GRB2, CGNL1, MT3, ID3, CGGBP1, KNTC1, PPP1R3C, ZDHHC16, GDAP1, TFAP2A, STMN3, PTPRT, PAQR4, ZNF518B, VMP1, CA12, TPT1, ZNF580, BAG4, FAM162A, FAM89A, NKAIN4, BATF3, UBASH3B, EIF3A, ADNP2, ARPC5L, UPP1, SAP18, NT5E, SOX3, RPL10A, IL17RD, VKORC1L1, SRGAP2, STMN1, IFI27L2, METTL23, RPS6KA3, NIPAL3, TPM3, CD68, HDHD2, DYNLT2B, KPNB1, UBE2D4, S100A6, PRIM1, SLC25A10, ATAD2, LRRC26, RRM2, ZFP2, SLC52A2, TMEM106C, COPRS, ARHGEF17, MFNG, TMEM47, CLEC11A, GNL3L, IRX5, TK1, PCOLCE, TXNRD1, SLC4A5, LGALS1, HACL2, CARMIL1, GNAI3, GALM, TXNDC9, CHAMP1, TUBB4B, MRPL37, SLC4A4, SPTSSA, H2BC21, APBB2, RASSF2, LRRN1, ZIC2, CTNND2, CHDH, CSNK1E, PGBD5, ALDOC, ZNF503, CFAP119, DPYSL4, DLL3, GINS3, NTRK2, BTBD6, CENATAC, ARMCX1, PKIA, EFNA1, VPS37A, CERK, NPRL2, RPL17, ART3, DUT, ANXA2R, RFC3, AGPAT4, LYPD1, POLA1, NOP56, PSMC5, TIPIN, FOXN3, HES4, PDLIM7, PLSCR4, NEK6, RAI1, KCNIP4, SMARCA5, CEMIP, ACSS1, ILKAP, IFIH1, ISYNA1, ATF5, MANF, IGF2R, CHGB, TXNIP, C21orf58, FAM149A, OPLAH, S100A16, ALYREF, ANKRD36B, TUBA1C, HLA-DRA, PLCL2, LRATD2, EIF4B, ADAMTS1, ZW10, MKLN1, CA2, DRAXIN, ASIC1, RNASE1, TUBB6, ANTXR1, CMTM7, GRINA, DDIAS, ACSF2, CDAN1, MDK, ELAVL3, ZMIZ1, HNMT, RBM14, ZNF326, PIMREG, GJA1, NR2F1, NSRP1, ARMCX3, EFEMP1, ARC, LPAR4, NNT, FLT3LG, COL11A1, KCNQ2, CHPF, PLAAT4, RAPGEF2, TERF2IP, FBLN7, SPOCK1, MRPL40, SSTR2, ENSA, PROM1, XKR8, PPFIBP2, CD44, LNPK, ZNF775, FECH, EIF4A1, RHBDF1, NREP, NECTIN3, DNAJB6, C11orf24, GJB2, GMPPB, P4HB, PRCP, NUCB1, USP13, OVGP1, ELOVL2, PTPRF, NPTX1, OASL, NPTN, MTHFD2L, MCMDC2, GINS4, TPST2, PGAP1, DBNDD1, PLEKHB1, DCLK2, MARCKS, PPP4R1, HELLS, HSPA2, CADM4, VEGFA, RNF115, ATMIN, DRAM2, NPW, TMX4, CAPRIN1, GPX7, MANEAL, MTUS1, HERC5, NRCAM, DNAJB12, COL16A1, ELOVL6, IL13RA2, PTPRO, CSE1L, ZNF471, RHBDD2, SNF8, SLC33A2, SNAP25, ALG3, SSU72, CCND3, CHSY3, PSMC4, ZMYM3, PCDH18, RMI1, PURG, HGH1, PSME4, RPE65, GNG4, SGSM1, TRIP6, RNASEH2B, LEP, SLC30A1, AGA, DAZ4, SPIN4, CSMD2, PATE3, POLR2A, TM2D1, DCAF13, GPSM2, SLC2A3, SREBF1, ZBED1, NYNRIN, LRRN2, PODXL, UHRF2, ANKDD1A, TIGD5, BIRC5, BTG2, PRSS23, B4GALNT4, DDA1, FEN1, PSMG4, KLF6, UNC45A, NDRG1, MT1H, ZNF692, ADAMTS3, RNFT1, CAT, DMC1, DARS2, KCNJ2, PCDH17, MATN2, LZTS1, RTN1, PID1, CNPY3, C4orf33, BTN3A3, DBP, MXRA7, MCM10, TNFRSF21, KIFAP3, GET4, C1orf115, IDS, TRIOBP, ZNF618, PRORP, ADGRV1, TPM2, RAPGEF4, DPM3, C8orf33, FCGR2B, KAT8, KIF23, RPL39L, SLC35F2, ARL6IP5, ANXA2, RDH5, KATNB1, DNASE2, UBE2G2, ARL6IP1, BRINP2, PGD, EEF2KMT, NCAM2, RFTN2, ZNF626, PRP4K, TMEM45A, ARHGEF4, THRA, NETO2, ARL4C, CD82, BUB3, ARMCX2, METTL25B, DHRS2, PCDHB5, DGUOK, ADPGK, GPM6B, APOE, NECTIN2, DTX2, ACTG2, TSHZ2, GADD45A, DHFR, PANX1, TLE4, YJU2B, TRIL, IGFBP7, EBF4, TOP3A, PSMD2, SNCAIP, ARL3, TMEM8B, FST, ACYP1, DACT3, CDT1, SLC16A12, CBR3, ERF, HRAS, ECHDC2, FBXL6, TF, FOXO4, LY96, TPGS2, TMEM121B, COG7, CYREN, METTL5, SASH1, DYNC2I2, AKAP7, CAMK2N1, KIAA1143, NNAT, PTPRD, RHOC, HSPB1, CHRNA5, MMUT, MRPL2, BANP, CATSPER2, THY1, CDH4, BCL6, SYNGR1, RPL34, NUDT18, NAV2, SOCS2, SLC40A1, OAS2, NFIC, TAGLN3, TSKU, ATRAID, YME1L1, TIMP2, ACTA2, STMN4, HBP1, TXN, NOVA1, PIGP, NQO1, ZNF83, IFIT1, NPR2, LEMD1, DAPP1, RBBP8, OSBPL10, OMG, PNN, GINS2, TFG, AHR, RRS1, SLC16A3, IFT25, POLR1H, ATAT1, FCGR2A, PSMD1, FNDC4, DNAL1, RIPK1, DBNL, KCND2, PDPN, PLAGL2, PCDHGA5, AQP4, HERC6, RUNX1, CDK2, FKRP, OCIAD1, SWI5, STC2, CENPM, FTL, CAPZA1, BAALC, PLEKHB2, TRAK1, LRRC45, ZNF511, GAS7, S100A10, REEP1, ANKRD28, C2orf76, ADGRG1, UTP4, ZNF84, CIPC, TAP1, MAP7D1, FAM86B1, GDF15, NUP62, CHST6, MRPS11, TMEM51, SERINC1, RTL8A, ID2, SPARCL1, DEDD, SLC44A2, LAMB2, FZD7, ADI1, PRRT3, PFDN5, ZNF337, ADGRB3, ZNF436, COL1A2, HLA-B, RPS15, RBM4, MASP1, OTP, LRWD1, CUX1, FOXD1, SCD5, INSYN2A, FANCI, RECQL, PRPSAP2, CCDC28B, PAX6, COTL1, ASIC4, PI15, ADD3, ACSBG1, TFPI2, FLNC, LRRC75B, USF2, SQSTM1, G3BP1, ETV1, PDE4C, RPS23, ZNF219, LARP6, MGP, SLC22A4, PPIA, SNX10, C2orf80, STAG1, ULK1, LRRC4B, HIKESHI, ALDH5A1, ATP1A2, CSF2RA, H2BC12, GSR, ATP5F1D, SPP1, FAM234A, AKR7A3, ZNF430, CA9, TDG, GABPB2, OSGEP, VARS2, SLC2A4RG, ACAP3, CDC42EP5, PSME1, MAP1LC3A, USPL1, HSPA1B, UBE2Q1, BZW1, ATG9A, CMKLR2, SDHA, ATF3, IGDCC3, ASGR1, PCM1, TUBGCP6, RAMP2, ADHFE1, IFI44L, CPNE5, GLIPR2, LRRC8A, PPP2R2B, SNX5, PNKD, MT1A, E2F2, DIPK1C, ODC1, CHAF1A, TAPBP, C1orf54, LEF1, LPAR2, FANCL, SLC10A4, CHCHD10, ALDH3A2, BRMS1, ING3, PARP4, HELZ2, KCNIP1, POTEE, POLRMT, CXXC5, FCRLB, APBA2, CLCC1, ABCA1, RASD1, IRF9, SUB1, B3GALNT1, SNRPB, MYO1B, THBS4, FAM120AOS, TRMT11, KCNH2, DDIT4, PSMG1, COL20A1, SLC44A1, ZNF451, MYO10, TNC, MKNK2, EMP1, DSCC1, ABLIM1, KBTBD11, ESRRG, SCARA3, KCTD13, PDGFRB, TIMM8B, HACD3, TIMM10, SIGMAR1, ELAVL4, EPS8, GOLIM4, SELENOP, DNAJC4, GOSR2, UBQLN1, GRIK1, CCNE1, EIF1AX, HSBP1, PLPP2, HAPLN4, GPI, TMEM94, CDK5RAP3, BRINP3, BBOX1, CCNH, FAM13B, SORBS2, GSTM2, PROX1, TMEM219, HOMER2, APLP1, SPC25, AKAP12, CCNE2, ZNF805, CYFIP1, CNTN1, DUSP6, TMEM120A, CAV2, PSMC3, CCL2, AGT, TMEM267, CAMK2B, CENPW, FBXO6, PIR, COL4A5, MMP7, RINT1, TRPM8, MRPS16, AFAP1L1, JAM2, NME4, CLPTM1, PPCS, TMEM100, NCAPG2, PPARGC1A, DGLUCY, EPHB1, ENC1, ZMAT3, NUBPL, USP21, VCAN, ZNF800, FBXL18, HMGA1, CLDND2, GNB4, ORC3, ACTR6, GNG10, DCLRE1A, DENND4B, SPPL2B, OSR1, MIB2, UCK2, UBE2L3, EGFR, IRF2BP2, MRPL1, SUMF1, CBX6, KIF21A, SORL1, PTPRA, CEP85, ANKRD11, LMF1, VAMP5, RGMA, GAA, LAMC1, PAQR8, DHFR2, WWC1, EPCIP, RRAGC, YAF2, SLN, CREB1, NIBAN1, CD2BP2, GRAMD2B, PMP22, RYBP, PLPPR1, DNPH1, CSNK1D, MKKS, VCAM1, DDAH2, PTS, NAA38, CBR4, FBXW7, TMEM18, POFUT2, BLZF1, ZWILCH, IFITM3, FBXO17, WSB1, ZNF22, DSN1, MST1, FAIM2, AKAP8L, MCM8, ZKSCAN1, MCF2L, PPP1R7, PHLDA1, COL5A1, CLASP2, ZFPM1, SOD3, GLRX, DENR, TSEN2, GPRIN1, TCEAL2, TENT5C, MTMR10, CCNQ, MPG, TP53I13, GEMIN8, GSTP1, PUS7, SUGCT, SOX18, AIF1L, MTSS2, SGK1, SLTM, MAPT, KLHL17, DEPDC1B, RFTN1, TCEAL9, FAXDC2, CDC42SE1, MMP14, NOL6, SOX12, BAG6, PLS3, TSPAN7, PSMA3, GAD1, CIP2A, TMT1A, CCBE1, EXOSC1, TYMS, ASTN1, SLC47A1, PIGQ, AGRN, CEND1, PMEPA1, VGF, MRI1, TBC1D17, ERBB3, IFT56, MRAP2, RLBP1, OXCT1, DMTF1, DMAC1, SHCBP1, A2M, TICRR, IFFO1, APP, NIBAN2, SPIRE1, PPP2R5B, NR2F2, NOTCH4, DGKB, VWA1, GPR37L1, ZNF263, DCHS1, VAMP2, ATN1, TFPI, XAB2, NIPSNAP1, FAT3, CLK2, PBRM1, MACROD1, NRXN2, TRAPPC4, ST6GAL1, CITED2, CDK6, PJA2, CNR1, SLC67A1, MYT1, USB1, MYO18A, BST2, METTL9, NLGN3, CRIPT, TNFSF14, SLC20A1, CLK4, SLC25A3, RFWD3, ADGRB2, ST8SIA1, TADA1, LEPROT, B9D1, YWHAG, POSTN, SLC6A9, HIBADH, XXYLT1, LMNA, SPON1, IGFBP3, SMPDL3A, RBM3, MID1IP1, HAUS1, NCAN, TSC22D4, TMT1B, SEH1L, BRSK1, TMEM187, CMTM5, HEY1, TSPAN33, CPNE4, ACSL3, VANGL2, PELI1, CTHRC1, HS6ST2, HLA-F, TNFRSF25, FNTB, DLK1, LTBP3, MT1X, KCNJ16, PDGFA, ERH, GPRASP2, TJP1, IGFBP2, EXOC7, IFRD1, MUL1, MFAP4, POLQ, BPHL, CISD1, CPNE8, FYN, ADA, ECH1, RANBP1, TRIP13, RNASE4, WARS1, SUGP2, WLS, TRIM69, TRIB1, USP49, ITPR2, EDNRB, BCL2L13, PEX6, MRPL42, RRP7A, DNAJC15, MPDU1, PCDH9, MRTO4, HNRNPL, EMC6, GASK1B, ZNF786, IGFBP4, IRAK1, FJX1, DDR1, NR2E1, TOPBP1, C5, ANG, ZNF558, CENPV, HMOX1, TOP1MT, FADS2, CTCFL, C3orf18, SAT1, FCGRT, AGAP1, MYL12A, ZFP36L1, RAP1GDS1, CADM2, SULF2, TUBG1, RAB13, APOD, LMO2, GNG11, PILRB, PPP2R5D, TMEM208, TNPO3, EPHA3, PSAT1, VKORC1, SIRT2, EPAS1, FAM156A, P4HTM, FZD9, PTGFRN, TEAD4, ATP1B2, CDCA4, GCLM, PRXL2A, SPPL2A, GSTT1, SPCS3, CDC25A, FEZ1, MAP1B, SMYD2, S100A4, TYRO3, BNIP3, LIFR, DNAJC25-GNG10, SSBP2, CYTH2, POTEM, CHST12, RAD51AP1, SLC22A17, CSNK2A2, DNAJB11, EMILIN2, DNAJC12, RAE1, CALCRL, NACC2, NCKAP5, SRSF10, SDHAF3, SSRP1, DYNLT3, BTN3A2, DLGAP4, SCRG1, SLC1A2, GPX3, ELMO1, ACAD9, BAMBI, SLC1A3, SLC27A3, M6PR, PPP2R5E, PIGY, CDH1, ZNF177, COL9A2, PDP1, STON1, NDUFAF8, FOXRED2, CHRNA9, CHIC2, HSD17B7, VPS37D, KIAA1549L, NDUFB6, PLTP, GSK3B, TENT4B, B4GALNT1, SLC35G2, TACC1, SNRNP200, GBP1, LMNB1, RGL2, GPM6A, ACSS3, MBOAT7, ADAP1, SUMO2, AP3B2, ADCY1, STK38L, STK32B, TCIM, H2AC25, TSPAN14, PRRC2A, CACNG7, GABBR2, ADSS1, ISG20, DUSP23, TCEAL8, ANKRD9, PDE7B, RND2, FICD, FEZ2, GNA12, RGCC, GLRX3, NELL2, CLYBL, PLLP, MT1G, MRPL21, FBLN2, ITGB3BP, PHF19, SF3B4, SRI, TOR1B, FAM181B, DIP2B, BTBD17, H1-0, LANCL2, POLA2, CCN1, HEPACAM, ID1, PAAF1, RABL2B, RRP36, SAPCD2, PTPRK, LIMS1, AKR1C3, FABP5, RUFY3, DSTYK, PRKCSH, RPS3A, DAAM1, PSMC1, CD163L1, NBL1, SLC2A6, CD302, ARHGAP20, MAOA, PRKACB, KAT2B, ERAP2, EIF1AY, STK11IP, CTSC, C2CD4B, SFT2D1, GLDC, CACYBP, PTGDS, NDP, DYNLL2, TGFBRAP1, UBE2Z, SIRT5, CERS6, ZWINT, SINHCAF, ZCCHC7, CFAP74, HSD11B1L, HEY2, CDO1, SCAND1, EFS, SHISAL1, ADM, PAM, CCN4, PEG3, TRIB3, ATP1B3, UBE2E1, SULT1A1, PAIP2, MSL3, PNCK, CXCL8, SOX15, DDIT4L, IGBP1, RAB36, NAT16, STK36, TMEM255A, POC1A, POP7, NDFIP1, PAQR7, IGFBP5, EMG1, EIF3K, PRIM2, NCAPG, SATB2, SCG2, RPS29, KCNJ10, NLGN1, UBTD2, CCDC86, GBX2, ZNF789, MT1E, SLITRK2, DUSP4, MAP3K7CL, PTPRE, EI24, DDIT3, TIGD7, CSRP1, NUP88, TINF2, CCNY, EZH2, RPA3, ALKBH6, CLEC2D, ATP2B4, IVNS1ABP, ASRGL1, SHC2, HES5, SDF4, SEMA3A, OSGIN1, BMPR2, IL11RA, PPA2, TSFM, PABPC1L, CNKSR3, LIPG, RCC1, LIN7A, RAPGEF1, POP5, PSMD11, SLC18B1, VEGFB, SELENOO, TMEM31, SLC49A4, TNPO1, ITGAV, HSPA6, PRPF19, ITM2C, PEDS1, UBE2T, UBA7, SSPN, ASF1B, PRPF38B, NLRP8, JAG1, AMPH, ZSCAN26, ITPKB, ELOA, ZNF467, SCOC, LMNB2, TOMM5, SPTLC1, SLC25A14, BOLA2, HFE, CHD1L, RNF126, WNK4, RBP1, CHEK1, CCDC34, PTGR1, HMGN2, SDHAF2, TMEM44, POFUT1, NEMP1, TMEM63B, ZNF444, PAMR1, TRAK2, ISOC2, FZD4, LPL, BSG, CRISPLD1, PSMA1, ZNF428, TLE1, GADD45B, HACD4, GTF2IRD1, PPFIA4, UHRF1, ZNF486, RMP64, CENPN, NCALD, SERF2, PCMT1, EYA4, CELSR2, MX1, AP1B1, PHF1, MGA, SNRPF, SHFL, CORO1C, EMP3, LAMTOR1, CD200R1, SECISBP2L, PKD1, RABGGTB, ZNF576, CDC50A, MMP9, TTYH1, BMAL1, SRPX, CHL1, GALC, NUAK1, PCNA, TGIF2, DLL1, NPTX2, TFDP1, JMJD1C, KCTD10, KNSTRN, TNFAIP6, CENPH, CENPB, FIRRM, C1QL1, DHPS, TDP1, VPS52, EPDR1, FGFR3, LEPR, SRXN1, LINGO1, NBPF20, RPS7, TGIF1, ADGRG6, TTF2, FAM120B, TCEAL7, DKK3, TEDC1, CUEDC1, RRAS, AKTIP, TEDC2, DSEL, OSGEPL1, HPRT1, INSYN1, CRELD1, ORC2, MAPK8IP3, IL33, FGFRL1, HECTD2, CPNE1, TLE5, BARD1, DSE, NUP188, EEF1A2, SERPINH1, FKTN, TSPO, SRA1, PRR4, POLG, KDSR, ACOX2, MAFG, NCBP1, KLC1, CPE, CLIC4, TAP2, COMMD4, LIAT1, EXOC2, NDRG4, DHX9, CEPT1, HNRNPAB, RFFL, LTBP4, CDH10, RPAIN, ARAP3, LASP1, RMC1, MALT1, FOS, ZNF738, NDRG2, PPP2R3B, C14orf93, MBD4, TMEM178A, PCMTD1, DGCR6, MTURN, PSMD8, TSC22D1, PIGX, NADSYN1, HLA-A, CDC45, INTS1, NCS1, NME3, CEP15, FAM181A, RAB38, SLC3A2, LPAR1, SEMA5A, CXCL10, SYAP1, CRABP2, UPF3A, PTRH1, ATP6V1B1, CERT1, MTARC2, GALNT16, SPOCK2, SLC36A1, INPPL1, MELK, ANKRD46, HJURP, PDLIM3, OPRL1, BBS2, EXD2, ABCA2, PLP1, SLC39A10, RBPMS2, DNER, PRODH, SFR1, PON2, BNIP3L, LRRFIP2, DISP1, CPT1C, DIPK1B, CKB, INF2, ARHGEF6, ZSCAN9, CDH6, TMEM97, FSTL1, ZSWIM6, NLGN4X, PPP6R2, WASL, ADSL, AEBP1, ADISSP, FCRLA, C1QTNF5, ADRM1, MAGED1, BEX2, BASP1, PTPRZ1, SIPA1L2, RPL15, RAB3IL1, SIVA1, SNRNP25, OBI1, UPF2, TEX261, MAN2A1, CENPU, EXTL2, UGP2, RGS17, MNS1, WDR59, PXMP2, SLC11A2, CHST2, NOPCHAP1, TMOD2, INSM1, RHOJ, PCLAF, GCA, CDC20, IKBKG, ZNF415, ACOT7, PPP1R16A, TRIM47, CSRP2, DONSON, ANKRD30B, ZBTB4, HMGN4, EIF2AK4, DENND2B, ABHD8, EFHD1, HAGHL, SLC25A13, CDCA5, DEF8, CNRIP1, LMO4, RAB32, LSM3, DPF3, TMLHE, DESI1, SCD, ATOX1, SHMT1, MIGA1, LILRB3, ATP6V1G2, MED27, TIMP3, COL5A2, HSPA1A, DCLK1, PPIL6, CHAF1B, DNAJB1, PGM5, LSM12, ZNF285, B4GALT7, CREB5, DUSP3, GFAP, ASCL1, ANXA1, CADM1, MRPL27, NLK, GABBR1, LMTK3, SHROOM2, P2RX7, SYNCRIP, HNRNPK, CENPT, KCTD6, SLC6A1, ADORA1, PELO, COL28A1, PPM1K, LGI2, BCKDHA, SPECC1L, SLC25A51, ZNF594, CTNNAL1, CDKN1A, THBS2, OXR1, FAM107B, ANOS1, NAMPT, ABHD6, POC1B, PLCG1, DNAJA1, CCNB1IP1, IRF1, RPL22, C2orf69, KANK1, VIPR1, TAGLN2, RPL37, VCF2, HAT1, PPP1R15A, DTL, YPEL3, PIANP, SDCBP, FKBP5, OCIAD2, CSTF1, MIX23, IFI6, QPRT, FBXO5, LGALS3BP, SYBU, LFNG, DCAF7, AIRE, F2R, POLR1D, R3HCC1, CBX2, CDH11, MOAP1, MCM3AP, TMEM98, TAF15, FNBP1, ZDHHC3, OLFML2A, LRIG1, RIMS2, EXO5, NHLRC3, TNFRSF11B, VAV3, CXXC4, PTGS1, JAM3, EIF3CL, GRB14, SNRPB2, PATE2, CLDND1, TENT2, EIF5, RNF182, TPRKB, EEF1A1, TRMT5, BAG3, SLC35E3, CDC25C, NDUFS7, FANCA, CKMT1A, NEU1, HOXC8, ALCAM, WRNIP1, ICA1, STOM, DSTN, ZHX2, BRWD1, FAR1, SFRP2, SAMD9, SORD, BTBD3, PRDX5, ARID4B, ST3GAL6, DPH3, SLC44A4, OLFM1, APBB3, ATXN7L2, SLITRK3, MGST3, H2AC18, PIERCE1, ZNF652, KIF11, POLE2, HAPLN1, CDK18, BRI3BP, VPS28, C15orf40, GATM, CMC1, DDX41, LILRB1, BRCA1, SKA2, ANGPT1, LGALS3, IGIP, AKR1D1, DNAJC28, N4BP2L1, PRPF3, TMEM106B, FBXO22, ALPP, HOPX, LPCAT4, HSD17B6, DNAJC9, ELOC, IL17RB, SETD9, PAIP1, OSBPL2, CSNK2A1, CBX3, ACP2, FIBIN, IL18, SFPQ, CD151, PAG1, PSMA4, PIP4K2B, DLG4, CCN2, SLC26A2, BEX4, MAPKAPK3, NBPF8, UBL4A, CTSF, ODAD3, SH3GLB2, LRRC17, SOD2, NAV1, PSMB7, PRKDC, CMSS1, ALDH6A1, MT1F, TUBB3, SERPINB6, MAF, NRGN, LRRN3, SDCBP2, GNA13, FRZB, WASF2, UBE2I, REEP2, TSLIG1, PRAG1, PLAU, HPCA, LAMA4, C1orf21, HMMR, SHC4, SLC35E1, IL10, FBXO8, RNF170, OLFM2, LAMB1, EXOSC3, ZDHHC11, PEA15, S100A13, KCNMA1, TNFRSF12A, CTSV, SKA1, F12, MED16, RCAN1, YIPF6, PDXP, ALKBH7, TTPAL, DNAJB2, CDC42BPB, CA14, NOS2
Column: 12943_2015_398_MOESM7_ESM.xls-inh0_01-Symbol; 12943_2015_398_MOESM7_ESM.xls-inh0_01-SYMBOL

Genes (19): PARP3, TXNRD1, POLA2, LAMA4, CCNE2, PSMA3, DUSP6, SFRP2, WASF2, IGF2R, HNRNPA1, GRB2, SHC4, HLA-DRA, DLL3, GJA1, ARPC5L, GCLM, MMP9
Column: 12943_2015_398_MOESM7_ESM.xls-pw_inh-genes

Genes (25): OPLAH, GADD45A, CDH4, PSMC3, HMMR, FYN, MMP9, FGFR3, FZD4, PTPRF, PRPF8, PCNA, TUBB4B, POLA2, COL11A1, JAG1, TGFA, MCM4, CDC20, GAA, MAPK8IP3, CDC25A, PDGFA, PIP4K2B, PRIM2
Column: 12943_2015_398_MOESM7_ESM.xls-pw_inh-Unnamed_4

Genes (24): CDH1, COL6A2, PSMB7, CHST6, TDG, CREB5, TNC, PLCG1, TK1, CD82, ACP2, ADCY1, DLL1, EPAS1, NLK, CSNK1E, HLA-F, PRPF38B, RFC3, VAV3, ITPA, GPX3, ORC2, LEF1
Column: 12943_2015_398_MOESM7_ESM.xls-pw_inh-Unnamed_5

Genes (26): CXCL8, GSTM2, FCGR2B, PSMA1, SHC2, WNT7A, NPR2, TJP1, GADD45B, CDKN1A, STMN1, POLE2, KAT2B, SNRNP200, SHC4, PCNA, NLGN4X, STK36, FYN, BUB3, COL5A2, GALNT16, CTSF, PRIM2, ARPC1B, PPP2R5B
Column: 12943_2015_398_MOESM7_ESM.xls-pw_inh-Unnamed_6

Genes (24): LAMC1, ITPA, PRIM2, POLA1, CDH1, CDKN1A, DUSP5, CAMK2B, ITPR2, NLK, PDGFA, PPCS, GSR, CCNH, CTCFL, GALC, NLGN1, PSME1, PLCG1, TUBA1C, GSTP1, SNRPB2, LFNG, CCND3
Column: 12943_2015_398_MOESM7_ESM.xls-pw_inh-Unnamed_7

Genes (26): TUBB4B, POLE2, ARPC5L, CDC25C, G6PD, STAG1, MFNG, TGFA, NDUFB6, EI24, CADM1, AGRN, DNASE2, PSMA4, XAB2, POLA1, CCNE1, HSPA1A, PARP4, VEGFA, GSTP1, SPP1, ADCY1, CSNK2A1, TUBB6, NECTIN2
Column: 12943_2015_398_MOESM7_ESM.xls-pw_inh-Unnamed_8

Genes (22): UGP2, CDKN1A, PSMC4, POLA1, THBS2, SNRPB, NOTCH4, COL6A1, MGST3, PPP2R5B, MPG, E2F2, RRM2, PDGFA, EGFR, WASL, ALCAM, CCNE1, UPP1, SLC11A2, ITPR2, PRKDC
Column: 12943_2015_398_MOESM7_ESM.xls-pw_inh-Unnamed_9

Genes (23): AP1B1, DTX3, NRXN2, FEN1, CHEK1, NECTIN3, HRAS, CCND3, E2F2, GNAI3, PIGQ, COL11A1, ADSL, VANGL2, RRM2, UCK2, ARPC1B, PSMD2, FGFR3, PDGFA, RNASEH2B, CDC20, TUBA1C
Column: 12943_2015_398_MOESM7_ESM.xls-pw_inh-Unnamed_10

Genes (25): EGFR, RRM2, PDE7B, COL5A1, SNRPF, FGFR3, CHEK1, NLK, HES5, AMPH, PSMD1, GRB2, HRAS, DAAM1, YWHAG, MBD4, MCM7, CACNG7, LY96, GSTT1, TNC, CDKN1A, NEU1, UCK2, JAM3
Column: 12943_2015_398_MOESM7_ESM.xls-pw_inh-Unnamed_11

Genes (24): CSNK2A1, RPA3, CDH1, EGFR, NME3, GSTM1, LIPG, MYO10, DTX2, CDK2, CDK6, SPP1, MKNK2, AP3B2, VEGFB, LAMB2, FZD7, IKBKG, FBXO5, CDKN1A, ADSS1, TUBB6, NRCAM, PRPF3
Column: 12943_2015_398_MOESM7_ESM.xls-pw_inh-Unnamed_12

Genes (22): CDC25C, LEF1, TUBB3, POLR2A, CCNE1, SHC2, PDE4C, NANS, FEN1, THBS4, CXXC4, PPP2R5E, HLA-A, HSPA2, WASL, PPP1CA, TJP1, M6PR, LAMB2, HSPA1A, GSTP1, PDGFA
Column: 12943_2015_398_MOESM7_ESM.xls-pw_inh-Unnamed_13

Genes (20): IDS, GSK3B, NME3, CAMK2B, ST3GAL6, GRB2, PSMD8, EGFR, LAMB1, PPP2R5E, MCM7, CDK6, CAV2, PLPP3, PDGFRB, PRIM1, PTPRF, ODC1, TFG, HSPA1B
Column: 12943_2015_398_MOESM7_ESM.xls-pw_inh-Unnamed_14

Genes (18): CDK6, EGFR, CREB1, COL5A1, GPX7, SDHA, LPAR1, HSPA6, HLA-B, PRKACB, POLR2A, POLE2, PDGFRB, PLPP2, CSNK2A2, LEF1, CD68, PPP1CA
Column: 12943_2015_398_MOESM7_ESM.xls-pw_inh-Unnamed_15

Genes (19): ADA, MMP7, CDK2, PDGFRB, AHCYL2, FLNC, CTSC, NCBP1, ZMAT3, CCNE1, PGD, HRAS, PSME4, CDH15, COL6A1, E2F2, FCGR2A, VEGFB, POLR1D
Column: 12943_2015_398_MOESM7_ESM.xls-pw_inh-Unnamed_16

Genes (18): PPP2R5D, CDK2, CTSV, CDH1, PSMD11, CHST2, YWHAG, IGFBP3, CAMK2B, LAMB2, VEGFB, CSNK1D, DUT, BDNF, FLNC, SF3B4, MARCKS, PRIM1
Column: 12943_2015_398_MOESM7_ESM.xls-pw_inh-Unnamed_17

Genes (15): ALYREF, ITGAV, HPRT1, CTPS2, RRAS, LAMA4, HRAS, PSMC5, CDC45, FZD9, NCAM2, PRKACB, ATP6V1B1, ABCA2, RPS6KA3
Column: 12943_2015_398_MOESM7_ESM.xls-pw_inh-Unnamed_18

Genes (15): MAPKAPK3, MCM4, COL1A2, AGA, TPM3, VAV3, PDGFRB, CHPF, CCND3, POLE2, PRKACB, PSMC1, NECTIN2, TYMS, LSM3
Column: 12943_2015_398_MOESM7_ESM.xls-pw_inh-Unnamed_19

Genes (13): RAPGEF2, NME4, IDUA, PCNA, TUBB3, LAMC1, POLR1D, QPRT, HNRNPK, RAPGEF1, CD44, NECTIN3, GSK3B
Column: 12943_2015_398_MOESM7_ESM.xls-pw_inh-Unnamed_20

Genes (10): FZD4, POLR1H, CACYBP, HSPA2, ADI1, VCAN, GADD45A, COL6A2, NME4, DUSP4
Column: 12943_2015_398_MOESM7_ESM.xls-pw_inh-Unnamed_21

Genes (10): ALDOC, LAMC1, PPP2R5D, TGFA, VCAM1, FOS, DGUOK, PNPT1, GADD45B, PRPF19
Column: 12943_2015_398_MOESM7_ESM.xls-pw_inh-Unnamed_22

Genes (10): ITGAV, CKMT1A, TFDP1, POLR1E, COL5A2, POLR1H, PRKACB, CSF2RA, EGFR, SRSF10
Column: 12943_2015_398_MOESM7_ESM.xls-pw_inh-Unnamed_23

Genes (9): PNPT1, THBS2, ATP6V1G2, CCND3, CSNK2A2, WNT7A, NLGN3, NT5E, HSPA6
Column: 12943_2015_398_MOESM7_ESM.xls-pw_inh-Unnamed_24

Genes (7): HSPA1B, JAM2, GSK3B, POLR1E, ELOC, VEGFA, DUT
Column: 12943_2015_398_MOESM7_ESM.xls-pw_inh-Unnamed_25

Genes (7): ORC3, GRB2, VEGFA, MYL12A, NT5E, MAN2A1, CNTN1
Column: 12943_2015_398_MOESM7_ESM.xls-pw_inh-Unnamed_26

Genes (5): IKBKG, ACOX2, E2F2, EGFR, FLT3LG
Column: 12943_2015_398_MOESM7_ESM.xls-pw_inh-Unnamed_27

Genes (5): CDK2, FOS, GNA12, SPTLC1, GRB2
Column: 12943_2015_398_MOESM7_ESM.xls-pw_inh-Unnamed_28

Genes (5): GADD45A, DGKB, EGFR, FYN, CDK6
Column: 12943_2015_398_MOESM7_ESM.xls-pw_inh-Unnamed_29

Genes (446): A2M, PMP22, SAT1, PABPC1L, CMKLR2, NKAIN4, ANKDD1A, CSF2RA, ULK1, ANKRD30B, GOLIM4, LRRN1, MGP, GJA1, PRCP, CPE, C2CD4B, FJX1, SLC35E1, KCNJ16, ENSA, EEF1A2, CCBE1, SINHCAF, IL13RA2, POLR1H, SLC25A51, SLC40A1, DEF8, MPC1, TAGLN2, E2F7, CNRIP1, CENPV, JAG1, IL17RD, PTPRO, B3GALNT1, SMARCD3, ALPP, ANTXR1, NCAN, CADM4, ZNF786, SORL1, IFI44L, NETO2, PPP2R3B, GPM6A, ELMO1, ATP1A2, CUEDC1, POC1B, LAMB1, HEY1, DKK3, ARHGEF6, ASIC1, ALCAM, CTNND2, YJU2B, KAT2B, KCND2, UPF2, IL18, TYMS, SHCBP1, OCIAD1, DYNLT3, RNF182, SNAP25, ADGRG1, CTNNAL1, LPAR2, EMP1, HES5, MYT1, PNPT1, NDRG1, FST, SLC1A3, MCMDC2, STK36, GPC2, LRIG1, BBOX1, EIF2AK4, PIP4K2B, NBPF8, ACTA2, RPE65, STMN4, ACOX2, HRK, HSD17B7, FCRLA, CFAP74, LIPG, SLC33A2, ASCL1, NUBPL, SEMA5A, FAM107B, SHC4, TCIM, NT5E, ERBB3, GAS7, SCRG1, ZNF22, FAM162A, PDE4C, SLC16A12, HOPX, RAB32, BTG2, COL5A2, C2orf69, LRATD2, APBB3, EIF1AY, LZTS1, INIP, MIGA1, LEP, LGALS3, ALDOC, IFIT1, CLEC11A, COL20A1, MKLN1, NCKAP5, RAPGEF5, GRIK1, ZNF738, DAPP1, ZFPM1, HERC5, SLC11A2, IGFBP3, LY96, CREB1, NBPF20, TGFA, FRZB, ZNF518B, AMPH, PRSS23, PRRX1, LMO2, PDP1, SNRPB2, BUB3, SIRT2, MRAP2, RPS4Y1, CLEC2D, GNG2, IL10, GDF15, OCIAD2, POLA2, SCG2, ATP6V1B1, UGP2, COBL, SPOCK1, PILRB, GABBR2, FKTN, RLBP1, NAT16, HOMER2, CSPG5, PLS3, KCNJ10, RFTN2, ADGRG6, CLIC4, TBX2, LPAR4, SPON1, PRPF3, NMRAL1, CEMIP, SPTLC1, GAD1, ADCY1, CEND1, LILRB3, SORBS2, CHRNA9, COL11A1, ADGRV1, PCDHB5, C2orf80, APOD, CMTM7, DTL, CITED2, TMT1B, FEZ1, ZSCAN9, SLC18B1, BCL6, DLL3, NCAPG, POFUT1, CTHRC1, ENC1, AKR1D1, ZNF436, MYO1B, COL5A1, TNFRSF25, TLE4, MMP9, MCM8, FIBIN, SMARCA5, FGFRL1, INSYN2A, AIG1, H2BC5, IFFO1, RHBDF1, DUSP6, SOCS2, CHL1, SLC10A4, ZDHHC11, RAB3IL1, COL16A1, SHISAL1, ZNF337, KCNMA1, VSTM2B, PTGFRN, HLA-DRA, CD68, GSTM1, SLC4A5, NRCAM, TFPI, IDS, ZNF652, UBE2D4, ADAM19, NUP188, FGFR3, DPF3, GNB4, DUSP5, JMJD1C, KBTBD11, IFI6, PKIB, MDK, AKAP7, RTN1, DUSP23, MYL12A, TSPAN7, GALC, TSPAN33, PROM1, SLC4A4, CDH4, CDKN1A, INPPL1, CLASP2, PLCG1, DPP7, BRWD1, UPP1, COL1A2, ST6GAL1, PPA2, CDAN1, CGNL1, SSPN, CLYBL, DMC1, TENT5C, GASK1B, MTMR11, CNR1, PNCK, CCN4, NTRK2, RPL39L, MALT1, ASIC4, SPP1, EDNRB, FAM156A, SUB1, EIF1AX, PCDH17, OLFM1, MAP3K7CL, MAF, MAPT, CDK6, CCN2, GABBR1, FYN, P2RX7, USP49, CAT, TEDC1, MST1, FNBP1, TAF15, SRI, TNFRSF12A, ATL1, SULF2, GLRX, SHC2, TPM2, WWC1, BHLHE40, TNFSF14, PITPNM1, ATP2B4, THBS2, FZD4, DDAH2, PSMG1, GPX7, SFRP2, TNFAIP6, ZNF692, CSRP1, FZD7, C21orf58, FEN1, ABHD17C, MRPL1, PPP2R2B, MATN2, UBE2E2, CCL2, PCYOX1, CSRP2, PRIM1, PMEPA1, TMEM267, TNFRSF21, SLC12A2, IL11RA, PLPPR1, BIRC5, SLC44A4, TXNIP, EZH2, RBM3, MAP1LC3A, SLC44A1, CCDC86, UHRF1, HEY2, FOXO4, TSHZ2, SLN, TFPI2, DRAXIN, SEMA3A, NECTIN3, TMEM178A, PRP4K, CACNG7, PLP1, NIBAN1, CCN1, CYTH2, APOE, HMGN2, GRB10, DENR, PLPP2, FOS, SCD5, CDK5RAP3, ANKRA2, SLC47A1, ZNF486, PCNA, BAMBI, AFAP1L1, KCNJ2, HAGHL, AMOT, TNC, TUBA1C, LRRN3, CD44, BLZF1, VARS2, MASP1, NDRG2, ITM2C, ZNF430, NPTX2, NLRP8, LILRB1, TCEAL7, CENPM, HAPLN1, DDIT4L, GSTM2, POSTN, DDIT4, WSB1, DLL1, QPRT, SHROOM2, VCAM1, HEPACAM, DNAJC28, RGCC, SULT1A1, AIRE, GRIA2, CRABP2, FAM89A, PDPN, BASP1, LMO4, ANXA1, IGFBP5, S100A10, SAMD9, FOXN3, SPARCL1, BCAN, CATSPER2, TGIF1, WLS, CPNE4, RAPGEF4, H1-0, LINGO1, AHR, TRIB3
Column: 12943_2015_398_MOESM7_ESM.xls-probes_KD_inh_in_common-SYMBOL

Paper: PMC4470057 (part 2 of 3)
